Gene lists read by software from the paper's tables and supplementary files (Rummagene). Names were converted to human gene symbols, whatever the organism studied; row order is not kept.

Genes (15): HK2, ERBB2, APC, HTR3A, TK1, CDKN1A, CTNNB1, FOXP4, EGR1, KIF18A, TNFRSF1A, HSD17B11, NOTCH1, GLS2, SIM2
Column: cancers-14-05139.nxml--Target
Caption: the expression of various type of RNAs but also received regulation by non-coding RNAs (**Table 2**)  The m6A regulators regulated by non-coding RNAs in ESCAMETTL3WTAPIGF2BP2IGF2BP1HNRNPCALKBH5

Genes (6): METTL3, WTAP, IGF2BP1, HNRNPC, ALKBH5, IGF2BP2
Column: cancers-14-05139.nxml--m
Caption: the expression of various type of RNAs but also received regulation by non-coding RNAs (**Table 2**)  The m6A regulators regulated by non-coding RNAs in ESCAMETTL3WTAPIGF2BP2IGF2BP1HNRNPCALKBH5

Paper: PMC9600289
